Source: Rummagene, which extracts columns of genes from supplementary tables. Genes are given as human symbols even where the study used another organism, and not in the table's order.

Genes (10): ADCY5, ADCY9, ESR1, FGF2, GATA1, GRIA1, KAT2B, KITLG, MEF2C, NRXN1
Column: fonc-09-01207.nxml--Node_name
Caption: according to Cytoscape 3.6.1 and its plug-in (degree ranking of cytoHubba) (Figure 8 and **Table 6**)  Identification of hub genes by cytoHubbaESR1ADCY9MEF2CNRXN1ADCY5FGF2KITLGGATA1GRIA1KAT2B

Paper: PMC6863365
